Source: Rummagene, which extracts columns of genes from supplementary tables. Genes are given as human symbols even where the study used another organism, and not in the table's order.

Genes (31): ACTA2, ANPEP, CCL2, CCL20, CCR2, CD68, CFTR, CLEC4G, COL1A1, CXCL12, CXCL3, CXCL8, EPCAM, GAPDH, HPRT1, ICAM1, IL10, IL1B, IL6, ITGAM, ITGB1, KRT19, KRT7, LYVE1, MKI67, MRC1, NOS2, PDGFB, PECAM1, TNF, VEGFA
Column: 41419_2021_3931_MOESM1_ESM.docx-2-The_sequences_of_human_primers
Caption: All patients’ guardians provided written informed consent. The patients’ characteristics are presented in Table **S1**  CDDIS-21-1265R-revised Supplemental with clean version

Paper: PMC8225916
